Source: Rummagene, which extracts columns of genes from supplementary tables. Genes are given as human symbols even where the study used another organism, and not in the table's order.

Genes (400): RARRES2, LYPD3, NPDC1, EBI3, VNN2, EDA, SFTPD, GPN1, STX8, NPPA, CEMIP2, ABL2, PKDCC, DECR2, NDST1, CD68, LZIC, NCR3, NRG1, ARSB, FKBP7, EHBP1, GSTT2, ADH7, ACAT1, ROCK2, LRRC4C, CBR1, OLR1, HMOX1, RELT, DTD2, TNFAIP6, MERTK, PPIC, ADH4, GGA3, TIMP3, ULK3, CPN2, LARGE1, TLR3, VEGFD, HHIP, ATF6B, ASAH2, LGMN, IKBKG, UBE2C, GNMT, GMPR, NT5M, PPT1, MCF2L, LGR4, ACP5, IGFBP5, ECH1, DNPH1, CRHBP, CTRB2, RALB, TBCE, LY9, PLD3, APLP2, C1QTNF5, AGER, GSTZ1, AMD1, CD46, PRELP, STAT3, CXCL9, NADK, CEL, CCM2, SGK3, MGP, OPCML, OTC, SNX8, PPA1, BOLA3, NT5C, MDGA1, CLIC5, RGS18, G3BP1, CNPY3, CHST4, FJX1, LEAP2, CD226, CD7, TNFSF12, DLK2, PRG4, PDK2, ENPP7, VWA2, ASGR1, HRG, PTK7, TCL1A, UXS1, MXRA7, PF4, FIS1, AIF1, CYTL1, PRG3, BET1L, ART4, LRP8, CRADD, CD55, LYN, C1QL1, S100A12, RFESD, GGH, MAGI2, FCN1, EEA1, NINJ1, S100A16, NCK2, GPC5, PSAP, GPX7, ELF5, MRE11, CAPG, BRD2, NAAA, DCXR, CHST1, GLCE, NFASC, PDCD5, DNER, AZGP1, ATL1, SAR1A, CD109, ARSK, CSNK2B, SMPD1, FCRL6, PPIL1, GPNMB, HGFAC, TGM4, ICAM4, GGPS1, KLC1, SEZ6L, MIF, UPP1, ROBO1, VSIR, BST1, IDE, MGAT1, TRIL, PTGR3, NUDT5, SDF2, RPIA, C1QL2, CXCL5, CPXM1, ISOC1, NELL1, FYN, NCAN, PENK, RFK, BPNT2, HTRA1, HDHD3, FGL1, TWSG1, CLIC1, CRTAM, ERBB2, PLA2G2A, TLR2, OLFM3, BDNF, IL17B, PLOD2, PSG7, ENTPD1, PIN1, RFNG, DLD, LRPAP1, RBM17, CRP, CRLF1, ARF4, DAPP1, ACBD6, LBP, PTGR1, BAG3, PKP2, IGFBP3, GLRX2, ACBD7, IDUA, FCN2, BPI, PDE3A, METAP1, CARD9, MTMR6, GSTM3, DBNL, OBP2B, DPEP1, CDCP1, GREM1, HEBP1, PLTP, NPPB, IL27, HINT1, TRIM3, NMT1, ADH5, SPARCL1, SNX1, ATOX1, PTN, STAU1, KLRB1, MAX, FCER2, EPHB1, DPP7, BMPER, RAB2A, MANBA, TMEM9, MTFR1, FAM3D, ECI2, LIN7B, PDE4A, ATXN3, GP5, POLI, ENPP2, ADAMTS5, RRM1, MATN2, CBL, GCDH, PECR, CNTD1, IL22, SPINT2, MARK3, FGFR3, FSTL3, MMAB, CCL19, AFP, CRH, INHBC, TPST2, NDE1, IGBP1, IGFBP1, POFUT3, CD72, SERPINA5, KYNU, S100A2, HDHD2, FABP1, IVD, NMRK1, TPP1, PSMD9, CALCB, DLL4, ANXA11, TWF1, ESAM, DAPK2, WIF1, PDGFRA, ADA2, SPHK2, NMT2, ENPP6, DKK1, FSTL4, CCL27, PLOD3, OSMR, NUDT9, NAP1L4, AIP, CD244, TFPI, CTBP1, TAPBP, VSIG2, ARHGAP45, SFRP4, SERPINF1, COCH, SHBG, ASPG, TNFSF13B, HBZ, ADH1A, PGM1, MMP9, GPC6, MATN4, CLMP, STIM1, NTM, UST, SERPINE1, LSAMP, ROR1, NUCB1, IFIT3, DPP10, GRIA4, NEGR1, AP2A2, MYOM2, HSPA13, KLRD1, CDSN, HABP4, ADH6, SVEP1, IDS, PHEX, CCT5, CXCL11, TENM4, PELO, MCCD1, EGLN1, IGSF3, PMM1, ECM1, ISCU, ACOT8, CHI3L1, PVALB, SAT2, FAM3B, MDGA2, MCL1, GORAB, G6PD, MIA, IBSP, SPON2, SCARF1, SGTB, GIP, INSR, OAS1, IGFBP7, CPLX1, MICB, MAP2K1, FLRT2, SLIT2, EFS, MTHFS, HGF, CCL25, IRAK4, RAB6B, PELI2, MGMT, SYT11, GLIPR2, BIN1, EGFR, IER3, FADD, NOTUM, S100A14, CSF2RB, MAPK9, ITPKA
Column: 41467_2022_31999_MOESM4_ESM.xlsx-Supplementary_Data_1-Unnamed_2
Caption: by systematically testing for a shared genetic signal at protein-coding loci (±500 kb) across **1**  Supplementary Data 1

Genes (1910): UTP18, TTC14, STX16, ACSL3, FBXO38, DNLZ, DEPDC1, MIPEP, SEMA3E, SMG7, DEFB112, CYP2E1, ALOX15, THRB, ANKRD49, ABHD17B, SERPINB5, MIA2, EIF6, PARD6B, CARS2, COPB2, DUSP5, KCNA1, KRT37, IVNS1ABP, TPBG, TMEM45B, MEF2A, GCC2, CCDC6, DDX17, PRKAG2, OR4D10, ATM, DPAGT1, BPIFB1, CLDN4, TMBIM1, GAPT, TMEM126B, STAM2, PTGES, APP, GEN1, RAI14, STAP2, TMF1, SLC45A4, ACOT2, KRT4, TGIF2LY, MKRN3, FADD, ST6GALNAC1, TPTE, TRIM7, NQO2, TM9SF2, NOD1, TEX11, IL5, ANXA11, MAN2A1, FAM135B, ANKRD13A, CAPN13, PPP1R9B, ADORA2A, ERP44, TFF3, NCOA3, CAPS2, FN1, GALK2, NOTCH1, UBE2E2, FAIM2, MRPL53, ATP6V1D, HSPA4, RNF217, CDK6, PGM5, DARS1, PRICKLE2, LDLRAD1, CRIPT, PRKCB, MRPS31, TMEM242, MUC5B, CCDC127, LYVE1, OR4A5, MYORG, DR1, KASH5, SERPINF2, SMIM22, VIPR1, USP3, PCBP2, OR6B1, ACTR3C, OR1N2, FKBP1A, PLPP2, PRSS27, NPY1R, ZDHHC14, OR6K2, PDK3, COX16, F9, AP3M1, LRRC28, SDR39U1, YWHAB, CCS, INSIG2, KLK10, PFKFB3, BCL3, TLE1, TMEM184A, IRF1, MAPK1IP1L, KRT36, VPS13B, GNGT2, UNC45B, BLVRB, OR4K14, MORC3, CXCL17, PSME3, TAAR2, ODAM, UBL7, TBCK, USP35, HES2, OR56A1, RBBP5, EOLA2, MED13L, FYRD1, APMAP, SNAPC1, OR9I1, ZKSCAN2, CHSY1, TLL2, COX5B, OR10A3, DENND1A, HEATR1, SFTPA2, OSER1, CPAMD8, CAMK1D, GPRIN2, RBBP8NL, POLI, MARCHF5, GALC, OR6C74, KRT23, OR4D11, OR10Q1, TRHR, SH3TC2, MEF2C, CTNND1, RBM22, ROCK1, MUC15, SETD9, CDSN, NFKB2, UTP3, HPS5, BTG4, RAB20, LRRC8D, HSPE1, TNFSF14, WFDC8, TRIM11, TRPV6, SVOPL, EMC7, GNAQ, RPS24, MAF1, SLC29A2, S1PR3, SCNN1B, OR7G3, PIP, NOP2, SERPINB11, UGGT1, HINT1, OR10G8, SMARCAL1, GPATCH4, UBXN8, SF3A3, LAS1L, TGM2, ENSA, PARG, TUT1, ZNHIT3, MKLN1, OR10A7, RAB2A, ALDH3B2, HPS6, PIGC, AHRR, ODF2, RDH10, DIABLO, HS1BP3, POU5F1B, SACK1C, SNRPA1, ENDOD1, CDH1, GSC2, CST9L, GDF7, PTPN3, CIMAP1A, DYNC1LI2, GRIK5, OR7C2, EPB41L2, UTP23, OXR1, OR10A6, PTK6, NEU1, YAP1, UQCC3, SYPL1, ZNF846, NDUFAF1, YIPF2, SLC18B1, SLC16A14, FGFR1, ESRP2, BATF3, MCL1, CSF1, WDR43, ARF6, RASSF3, RFC4, WDR41, GSDMA, GTF3C4, CENPH, MYO5C, PRKCH, PLEKHS1, SPINK4, DCUN1D4, GRAMD2A, JRK, SNRNP40, HECTD2, SEMA6A, CRTC2, FASTKD5, TROAP, SRSF12, CYP4X1, IGSF9, LAD1, MRPL1, CYP11B2, OR5M8, C9orf152, CALML3, THSD4, OR5M9, CCDC187, PTPRJ, ZMAT2, TMEM129, MAPK13, DEF6, RAG2, CFAP107, AP1M2, HCN1, SIPA1L3, ERBB3, PHC2, NUP42, ZCCHC10, OR5D16, NEK10, DENND1B, TRIM6, SNX24, SLC12A2, KCTD6, SYS1, PTPN11, RBM34, PCLAF, BIRC2, NEK5, MAN2B2, MRE11, SCRN1, PTGFRN, CHRM1, STARD10, SLC35D4, OR1B1, PPARD, STARD4, HSD3B1, OR2J1, OR1L1, DOP1B, PSMA6, SLX4IP, ZC3H6, TMEM217, MSMB, POTEA, POP1, MEIS2, ACOX1, DPYSL3, GABARAP, KCNJ9, ATP13A5, BICDL2, NOL10, MTRF1L, PLXND1, UHMK1, SMYD2, TMEM258, BBX, CYP4Z1, BMP7, SCAF4, ITGAV, PPM1A, PRORP, GAST, PRR27, ZKSCAN5, RBSN, PBX3, CCN4, SMG8, CCNL1, MAML3, OR8D2, MYO18A, AMN, WDR86, CCNT1, TRUB1, TTC23, ATP6V0D1, SNRPB2, OR52M1, SPTBN2, PROM2, ZNF823, URB2, CEP120, AQP5, NUTM1, SSBP2, ZNF703, IKZF4, MPZL2, KRT8, ZNF569, RPS6KC1, AGPS, DERA, SUPT4H1, MYC, WFDC11, PIGB, OBP2B, UVSSA, CBS, GFPT2, CA6, HELB, IL1RAPL1, NOBOX, GTF2H3, MEPE, STMN3, RB1CC1, KAZALD1, ECT2, NUDT18, PIGR, ATP5MJ, RFX2, CSN3, TMEM9, IQCF5, EIF2S1, FRAT2, ASB7, NSD3, ADGRF1, OR51F1, MCAT, HMGCS2, LRRC55, SYT12, HIKESHI, FTMT, RERG, CCL25, KNTC1, LYN, AFF4, TRMT9B, SCGB1D1, RASEF, MTMR2, PSEN2, MYL12B, MEMO1, MEGF8, ADCYAP1, LIMA1, SCAF8, GABPB1, UMODL1, CALCOCO1, NRARP, EHF, EXOC2, ST8SIA6, BTAF1, IL9R, ESYT1, AADAT, MPHOSPH6, CHMP4B, IRAK4, CATSPERB, IRS2, ATP6V1H, SAP18, GRM3, CCP110, FUT1, ATP6V0A4, ANO6, GRB7, NANS, SLC16A3, ARL1, EMB, THAP1, SLCO1C1, ZBED5, GPR179, ZMYND8, MUC20, ZBTB38, EBF1, NR4A2, SMARCA2, PAX4, TNS4, WDR74, OVOL2, BCAS4, CTDSP2, CHCHD5, POLD4, COMMD9, TADA3, RC3H1, SHB, AP5M1, BBC3, HOXA1, OR4D5, RAMP2, IER2, G2E3, GTF2F2, ABCA4, MROH7, KRTAP5-2, F11R, TECTA, MLLT3, TMEM47, DSG1, DAB2, ARFGEF3, PRDM12, HUNK, KCNV1, ATP2B4, SF3B5, MORF4L2, PYM1, CSN2, CYTL1, OR3A3, FXYD1, DPP9, AMN1, OR52A5, SLC7A6, SET, STX3, ARID5B, DDX21, PRRG4, DHRS1, ARPC5L, TYW3, PLA2G4D, MSL1, PIK3C2G, TAF7, NFKB1, TRIP4, OR5P3, SCN11A, KMT2C, SLC25A38, OR52L1, SLC45A1, PLA2G3, DDX23, JOSD2, IQCF6, SH3TC1, NOP10, ZBTB45, DDX31, SLC7A11, SCNN1G, RALY, OR56A5, NAIF1, AGAP1, DENND4C, RTEL1, BEGAIN, GPR146, UBTD2, TMPRSS2, OR4K13, TRIM8, PODXL, TMTC3, SPATA17, CCDC137, RRS1, STRAP, MTFR2, ASCL3, RAB6B, ITPKB, PATE1, CAPNS1, PURB, FBXO5, SQOR, TIMM10, CPSF6, ILDR1, ZC3H12C, RTKN2, AP3B1, CD55, RARA, ERBIN, OR11L1, GABPB2, SCNN1A, SHMT1, PLPP7, ACTL7A, TFPI2, HAS2, TRMU, FGFR1OP2, OPCML, CDHR3, POU2F1, GRIN3B, OR5L1, PCDHGB1, MID1, ZNF623, ANKZF1, TMEM87A, FGL2, BARX2, ARHGAP19, GCNT4, SPATA25, CFAP206, C3AR1, RNASE8, NUB1, INTS4, GDF10, JUN, SCAND1, PPP2R1A, BEX4, ZG16B, LYZL6, U2AF2, TKFC, OR2A25, ASIC1, OR2A12, RPP25L, XKR7, LPXN, HPSE2, SLC25A14, GARIN5B, LTC4S, GPC3, SPINT3, SERPINB8, CHD8, IFT46, PDPN, TAAR9, SORBS1, PROP1, DOCK5, ZNF341, PLIN2, HS3ST3B1, CHMP4C, ADPRHL1, STX5, TTF1, SACK1F, STK24, AVPR2, TLCD5, SHISA5, CWH43, CPXCR1, MRPL44, OSR1, UAP1, PIBF1, TADA2A, STMND1, TNS2, RNF146, RNF139, PLA2G4F, FKBP3, DMXL2, NSUN3, NOTUM, DEGS2, UGT2A1, ST6GALNAC4, PMP2, CCDC57, TMPRSS11D, KNOP1, MYEOV, INTS6L, E2F6, SLITRK5, CPEB3, MTDH, TMEM174, NKAIN1, HCAR1, ELAPOR1, ASIP, KIF16B, RASAL1, ABTB2, VPS51, NUP214, CA13, SPINK1, TTC39A, CNTNAP5, SNTN, PI15, ZNF148, SVIL, REEP3, OR2F1, RUBCN, NHERF1, PGAP3, SLC26A4, P4HTM, LMAN2, ZBTB40, MTA2, ZNF608, RAD50, OR4C46, TTC6, OXLD1, PEX26, GMFB, SLC2A9, FBN1, ME3, UBC, ZC3H10, OR4S1, GPR180, PPP2R3C, WWP1, OR56B4, SAGE1, PGM2, ARRDC1, SNTB1, NTN4, DNAJC22, SPRED2, ELK3, EXD3, POLDIP3, ARHGEF38, FKBP4, KCTD5, MUSK, PDLIM5, RPL35, XRN2, KLHL20, IFNLR1, ACSM2A, INTS13, RCC2, ROPN1, GRHL1, TOMM40L, PMS2, SNX30, LRRC57, ZNF552, RAPGEF4, ZNF668, FOXI1, DUOX1, EXPH5, CHPT1, ZNF446, SEC61G, CRABP2, OR2A2, ZDHHC9, PYGB, VPS25, SLC6A4, AGR2, OR56A4, PTPN6, ANKRD46, KDF1, POF1B, LSM3, COL10A1, ZNF646, MAGEB4, NSA2, CD36, CD300LF, CNTN5, POU6F2, A1CF, OR6K3, NABP2, PIAS2, NPY2R, OR51G1, ROPN1B, ZHX2, GSTO2, HIGD2B, SREK1IP1, LYSMD1, CHCHD2, DHX8, HDDC3, QSOX1, LDLRAD4, MYCBP, WAPL, FAT3, TRAPPC6B, ADIPOR2, RNPEP, SVIP, VPS37B, ARL14EP, KAT6A, TNRC18, MPPED2, SPINK14, SDHD, MRPL24, DCAF11, TAAR8, TMBIM4, TTLL10, TFF1, CEP57, MEF2D, PPP4R3B, DYNLT3, ZKSCAN1, CMTM7, OR8B4, ATP2C2, PTPMT1, SMC6, VPS41, PPP1CC, C8orf76, APOD, GPR108, NAALADL2, OR9K2, SCGB1A1, PHF8, ZNF713, SLC17A4, PREP, EPB41L3, SPDEF, NPM3, VTCN1, VCPIP1, MYOF, GPX8, SLC7A7, MPZL3, ENPP3, PYROXD2, LAMP1, ASF1A, VDAC1, WFDC10A, STAC2, GABPA, AXDND1, FMO4, CLDN19, TRUB2, DUSP21, MED23, GREM2, EGFR, ASAP1, MYL10, WWC1, NXNL2, ADGRE1, LEO1, MGAM, SCFD1, HRH3, IMPA1, CST11, HILPDA, WIPF1, METTL6, TCP11, LACRT, UGT2B28, LHPP, SLC5A2, RBIS, FRMPD2, EVX1, SCOC, YTHDF3, RAP2A, SLC39A11, NOP16, KRT17, ACBD5, RIPK1, POLR2M, TC2N, C11orf65, FIS1, MFAP3L, IKBKB, OR6C2, UNC5CL, OR8H1, TP53I11, ZXDA, METTL2B, ATP9A, TSEN54, LIPH, WASF3, LILRB3, VASN, WDR55, SRCIN1, OR4D6, NFE2L2, LLPH, FGFBP3, LSG1, STN1, MYBPC1, MRFAP1, MAK, ZMYM4, GTPBP4, RSPH3, ZNF496, JUNB, SLC44A4, B4GALT5, GPR84, GTF2H1, CCNJ, CYB561A3, KLC2, ERGIC2, NDFIP2, PCYT1A, KBTBD2, FZD8, DHX15, GPR157, PRKN, TRAPPC3, CER1, SAMD7, IDH3A, ISG20L2, TPD52L1, EIF2AK1, SERP1, PEX2, TMEM200A, FOXN1, FRMD4A, ADGRL4, TACSTD2, MTBP, SCAF11, IGF1R, EOMES, ZNF710, CRACDL, DERL1, PSKH2, RGS9, YEATS2, DNAI1, CRKL, JOSD1, CDH3, GRB2, SSPN, EIF3H, PEX12, CLDN18, RPL6, ACOT4, UBALD2, OR10W1, CKS2, ZDHHC5, HERC1, NCBP2AS2, DELE1, OR5D14, FBXO34, NPAS4, NLN, COL15A1, ST3GAL4, ZNF286A, AKAP4, RHOC, NCR2, DET1, SLC38A10, HSPA8, CHN2, UBFD1, ATP6V1B1, GUCY1A2, DUT, NAP1L5, FXYD3, RABEPK, FAM76B, PCDHB2, PPIE, YWHAZ, TRAPPC3L, PRSS35, RBM4B, SERPINB13, KANSL3, UROC1, OR2AP1, SYF2, OR8B8, EBF3, ELOA2, ELOVL6, ANKRD33B, DACT2, OR56A3, MARVELD3, FAM219A, OR5K2, PITPNB, PTRH1, CRCP, OR4D2, HARS2, ERC2, SMARCD2, GP6, ABHD2, OR1N1, PSMC3, FRG1, WFDC13, NPHS2, RBM3, ZNF440, NCF1, DEFB116, TRIM29, TRIM55, GGA1, PLPPR1, EARS2, SMN1, FZD1, SRXN1, FIBP, YARS2, ZNF449, AKR1E2, KLF10, OR2Y1, TACR2, MAP3K15, CRTC3, ZNF529, RNF222, XG, FGF23, CALML5, MTIF2, NR2F1, TNPO3, OR4X2, IRX5, CCDC125, TBPL1, EAF1, KHDRBS2, AGGF1, CUEDC1, FCGR2A, AZGP1, SIL1, JMJD7, OR8K1, CRHR1, ST3GAL1, HLA-A, PLET1, REXO4, OR8U1, GUCY1A1, ZNRF2, RPS3, FFAR4, COL2A1, PYROXD1, NFIA, NDUFV1, ALG3, CELF2, ZBED6, OR8J1, FOXC1, DDOST, TLE3, IGBP1, MORN2, ZMAT3, PDE12, UACA, IPO8, CSN1S1, ORM2, CLDN17, SLC52A3, CREB3L1, LALBA, TEX12, CLINT1, PSMA4, TMEM125, STMN2, EFCAB6, C1orf116, CCNI, RTRAF, OR8B12, ARMCX4, TMEM225, SP1, MROH6, SRSF5, CLRN2, EPS15L1, CDC42SE1, ST14, CCR6, RPS20, BTG3, SLC6A14, AGER, GPR26, KRT39, LRTOMT, OR6K6, GSTCD, DYNLRB2, SYT8, HFM1, NOB1, MSX1, AGR3, SF3B2, SFPQ, PXDC1, MRPL52, ATP6V0A2, MTERF4, BAZ2A, ZNF490, FKBP14, CD80, ZFP3, FMO5, SRPX2, MICU1, PDE6G, RTN3, RPH3A, MUCL1, HSH2D, VGLL4, VASP, P2RY10, ARL15, NAXD, CCDC77, MAB21L4, PLEKHD1, STXBP2, NAT1, OR1L3, SLX9, SCLY, SBNO2, MLPH, TMEM123, FATE1, SPINT4, HINFP, DHX37, SPG11, RSU1, ZNF595, FAM180A, PDCD2, PBOV1, SRPRA, GBF1, C5orf34, TMEM213, BPIFA1, ZNF469, ATP5PF, CPT1A, PTPN12, OR10J1, PRRC2B, LITAF, OR6Q1, RRM2B, ZNF664, SOSTDC1, CARMIL1, RPS19, S100A9, IFT140, TNS3, RHBDD2, PDE1C, CABP1, ACER3, OR2B3, BAZ1A, ERLIN2, MALSU1, MCM3AP, OR1L8, HSPE1-MOB4, CPA1, OR4D9, CALD1, CCDC90B, DHX33, BEND5, VSIG10L, CCIN, SACM1L, C2CD3, IL18, ZFP41, IQCF2, PAN3, TAF2, USP43, FAM3B, CSTA, INO80C, CCAR2, SEC24C, NAF1, RBM47, BORA, FUNDC1, GANC, MRGPRX2, GTSE1, SLC26A9, GRHL2, LRFN5, DNAH3, GARS1, DHX35, CD5, FAM24A, HNRNPF, SLC9A8, RAPGEF3, EPN3, SPTLC2, NPY4R, EIF1AD, PER2, OR2C1, PLAGL1, CEMIP, OR13C8, ZFYVE26, AIFM1, FGD6, ZNF750, TDP1, STYXL1, UBOX5, MKKS, LMO7, TLR2, LRP6, DDIT3, TMPRSS12, OR11H4, ALPL, FOXJ1, RHOH, HDDC2, OR51B6, OR7A10, RPL32, PMF1, ERICH5, CDIN1, WNT5A, DDX56, VGLL1, OR10H3, GRIK4, WIF1, TRIM48, UBE2L3, TACO1, GLT6D1, POFUT3, SPATA19, OR52E2, CYP4B1, CHST4, ZNF675, PIM3, DPM1, SARAF, RAB3A, RPL11, SLC2A1, KIF13B, ZSCAN20, EMP2, CEP290, OR4A16, SVOP, PLEKHA6, STON2, FOXP4, TRAPPC9, ARHGAP8, ZNF383, ANKRD42, PSCA, TUBA1C, NME1, FOXA1, GPD2, PGBD4, DHRS3, MXRA8, EIF4EBP1, HSPD1, AQR, BTK, NLGN1, SERPINA3, IRF6, SOCS4, CD19, OR8A1, MPDZ, SPRYD3, FBXW8, SYT15, SLC14A2, SULT2B1, UST, SULF1, HARS1, SUDS3, ZNF227, ARHGAP32, SMIM3, INVS, CFL1, OR6C70, DYNLRB1, OR52W1, TMEFF1, RPS7, CEP250, GSDMC, ARPC3, OR10V1, RAD1, TENM2, BEND4, TDRD1, MARCHF3, ALKAL1, ANKRD35, SOCS5, PNKD, OR11H6, TBC1D9, WDR93, OR8H2, MOCS3, GGT6, DMTF1, PIGT, KRTAP10-7, TSSC4, SMCO4, OR2J3, SACK1H, ZNF74, RIMOC1, ZNF254, PLCG1, GLI4, CUL9, PRSS8, ABCA3, SCGB3A1, WDR24, GPC6, SMIM20, CSTL1, FOXD2, DBNDD2, SPATA12, FANK1, LPIN2, SP8, POU2F3, TUBA1A, UPK2, ZRANB2, ALDOA, INTS12, ZNF250, ATP12A, OR12D3, DLX3, C1GALT1, XAGE2, NEMF, HNMT, TMPRSS4, PRR15L, VRTN, CTTNBP2NL, RAB26, SMR3A, NCMAP, PFDN5, RPL36A, PPARA, ASPH, HMHB1, MED30, EGFLAM, CCL28, OR8K3, TEAD4, PATE3, TGFA, MACC1, SOX10, SNPH, KCNK10, MED7, DPYS, SCN3A, SMIM15, TMPRSS13, HIC1, CHST11, SLC34A2, OVOL1, MMP20, AQP9, COX7C, TEX26, ELN, GRM4, KYNU, GNB3, OR4P4, CHST5, OR52E6, COBLL1, GNAO1, SLC33A1, BMP5, ANXA3, PSMA1, CHFR, MS4A5, RNF11, ZNF716, MARVELD2, OGN, NCAM2, OR6C4, SYNJ2, CCDC63, CYP4F8, RAD51B, CEP152, FUT9, MECOM, XAGE3, TMEM40, TBL1XR1, AMY1C, GRK4, FANCF, LTN1, LYPLAL1, PCM1, GRPEL2, TIMM8B, SPART, IRF2BPL, LIME1, PSMF1, ETV3L, VAMP7, GJC1, LEAP2, GIN1, MID2, EDN1, OR51F2, ZNF680, SPTLC1, OR1G1, OR4C16, NMUR2, USP44, PPP2CB, MTPN, SDCBP, GPS1, UXS1, SMS, FAM3D, SLC52A1, CYB5R2, MXD3, FNTA, SLC39A9, ZNF570, TFRC, SLURP1, ZNF618, SLC43A3, UMOD, TPD52L2, BRD9, MANSC1, KLK11, INCENP, CAPN8, HMBOX1, A2ML1, DCAF7, C1orf210, EFR3A, NANOG, ZBTB37, ERH, LSM2, PHACTR2, TXNRD1, OR9Q2, TRIB2, FANCM, OR7D4, S100A14, LRATD2, LY6D, NPL, CDC42SE2, DNPEP, DMAP1, TNIP1, OR2L2, NCBP2, OR4Q3, LMX1B, BSPRY, MAP7D2, CD33, AQP2, ENPP1, STING1, AQP6, TMEM135, NOC3L, TRIP10, RASGEF1A, PTCD2, ALX1, DEFB125, ANKK1, PRSS22, MAGEB5, NDC1, TNFSF10, OR6F1, BRSK2, ANK3, RAB25, ALG10B, SECISBP2, PNN, DHFR2, NECTIN4, IVD, AEBP2, ACSM6, LIFR, LNX1, SLC1A1, CD164L2, FAM9A, IL9, INTS6, SELL, EIF1B, ZNF616, FIGLA, LIPK, ING1, GK5, IREB2, ZNF335, PHF1, CRB3, ABCA12, S100PBP, FUT2, ADAM18, C2CD5, NUP35, FSTL5, USP32, KIF3B, ZNF791, RFTN1, LPCAT1, SYNJ1, NSL1, DEFB126, NDRG1, ADAM10, ATF7, KDM5A, WTIP, SCNM1, RPL29, LUC7L, COQ3, DEFB118, SLC24A5, TOR1AIP1, TP53AIP1, SLC39A2, MTMR9, SNX7, MYT1, BDH1, FABP5, SSH3, LSM5, PLAC8, HABP4, RNF223, ADH7, VILL, DEFB119, RSPH1, DNASE2B, SEMA4B, RTCA, OR51V1, LRTM2, RUNX1, BSN, DNAJC14, PGCKA1, GNB4, ELOVL5, SOWAHB, CNBD2, GCSAM, CLDN8, EVPL, RUBCNL, GCM2, PHACTR1, VWA2, NINL, OR6X1, BNIPL, PCDHB15, SNX16, ULK4, HPS1, TRMT112, MED4, NCOA4, ACKR2, DEFB121, SHKBP1, NWD1, TFPI, USP39, NUDT5, ARHGEF3, NAA35, CISH, ZNF667, ZNF579, STXBP6, TAF15, DDX27, SSBP1, IFRD1, OCLN, MYH4, SLC9A3, OR5B17, RPL36A-HNRNPH2, RND1, ADGRA1, TTC9, OR5M11, USP6NL, C19orf53, OR5AP2, MON2, PIGN, RAB4B, CNOT6L, EEF1A1, PRR5-ARHGAP8, NDUFA2, COPS2, RLF, ALPK1, DMRTC2, SLC5A8, CASP14, WFDC9, SERTAD4, ETFBKMT, BBS4, GFM2, RHBG, DESI2, DEPDC4, CST9, MFSD2A, RIMBP2, IRX1, TMEM270, SYNE4, ZC3HAV1, TMPRSS11E, CLEC3A, FHIP1B, PERP, OR4F6, IL1R1, GALNT1, DEFB129, PPP1R26, PAX7, CDC20B, CISD1, FBXO32, CEACAM6, OPRPN, SENP8, FNIP2, GPSM1, CTSD, BANF1, NXPE3, TOB1, FBXO4, PRH1, MX1, MAN1A2, PGC, OR1I1, PPY, OR2W1, DHX16, ECM1, RNASE11, ASB1, GPBP1, AAMP, RPL37, SCP2D1, ATP4B, EOGT, DEFB113, PTN, SPACA5B, ACADL, ELF3, VWDE, DPY19L4, RNF225, LAMA5, LMNB2, TMEM71, SMIM12, ASAH2, AK7, C11orf52, ESRP1, SIGLEC16, GCOM1, G3BP1, MBD3, OTUB1, KCNK2, TBPL2, NME9, MON1B, NOXA1, STX19, MSN, PRR5, SETD1A, PRLH, ZNF410, OR2T4, SELENOH, YARS1, SV2C, BCAS1, SCYL3, KRT15, FBXW7, FCHSD1, RUNX2, MGST1, SPPL2A, FGGY, KIF11, TRIP13, LOXL4, GABRP, MRPS23, EIF2B5, ANO10, PRPF6, POU4F2, OR51D1, GDPD2, RUVBL2, MAL2, EIF3C, DNM1L, CARD14, PPIP5K2, C1GALT1C1, BMS1, XRCC5, ECSIT, CD300LD, ASCC3, SUMF1, C6orf132, LFNG, OR52B2, KRTAP9-1, ZNF488, NUP155, TMC4, NTM, CEBPZ, SNX19, ELF2, HIGD2A, ONECUT1, SLC30A6, CBR4, GHR, WDHD1, CAB39, PSORS1C1, SLC13A2, ARSH, P2RY2, EAPP, INSM1, OR8I2
Column: 41467_2022_31999_MOESM10_ESM.xlsx-Supplementary_Data_7-Supplementary_Data_7_Collation_of_genes_possible_regulated_or_co-expressed_with_ELF5
Caption: that were either regulated by or co-expressed with ELF5 (see Methods and Supplementary Data **7**)  Supplementary Data 7

Paper: PMC9378714 (part 1 of 2)
